Paper: PMC5660925
Gene lists read by software from the paper's tables and supplementary files (Rummagene). Names were converted to human gene symbols, whatever the organism studied; row order is not kept.

Column: v1.xml-Table_1-Gene_Title
Genes (7): GLI1, MYOF, NFATC3, FZD7, CCN4, GTF2H3, FMR1
